Source: Rummagene, which extracts columns of genes from supplementary tables. Genes are given as human symbols even where the study used another organism, and not in the table's order.

Genes (6): CD274, CD8A, CTLA4, HAVCR2, ICOS, TNFRSF18
Column: pone.0182665.s002.docx-0-Unnamed_0
Caption: with T-cell markers considered as binary groups (high/moderate vs low/no expression) (Fig 2 and **S2 Table**)  Pairwise association of co-stimulatory and co-inhibitory immune checkpoint molecules with PD-L1 positivity and TILs.(DOCX)  Click here for additional data file

Paper: PMC5542609
